Paper: PMC9288288
Gene lists read by software from the paper's tables and supplementary files (Rummagene). Names were converted to human gene symbols, whatever the organism studied; row order is not kept.

Column: ECAM2022-1323744.nxml--Key_ingredients
Caption: kcal/mol, indicating a good binding affinity of the hub targets to the key ingredients (**Table 3**)  Molecular docking parameters and results of key ingredients binding to hub targetsxQuercetinTNFIL6JUNIL1BCCL2IFNGIL4IL10CXCL8KaempferolWogoninFormononetin7-O-Methylisomucronulatol
Genes (9): IL10, IL1B, IL6, TNF, CCL2, JUN, CXCL8, IL4, IFNG
